Paper: PMC10542385
Gene lists read by software from the paper's tables and supplementary files (Rummagene). Names were converted to human gene symbols, whatever the organism studied; row order is not kept.

Column: 41467_2023_41800_MOESM5_ESM.xlsx-Sheet1-Gene_names
Caption: HEK**2**  Supplementary Data 2
Genes (1069): AAGAB, AARS2, AASDHPPT, ABCD3, ABCE1, ACAT2, ACBD3, ACLY, ACO1, ACOT13, ACTB, ACTR2, ACTR3, ADISSP, ADRM1, ADSS2, AHCY, AKAP1, ALDH18A1, ALDH1B1, ALDH2, ALDH9A1, ALDOC, ALKBH5, ALYREF, AMOT, ANKFY1, ANP32E, AP2A1, AP3D1, AP3S1, APEX1, APOC3, APPL1, ARCN1, ARF5, ARFGAP1, ARFGAP2, ARID3B, ARL3, ARPC2, ARPC5, ASMTL, ASNS, ATAD3A, ATAD3B, ATG3, ATIC, ATP1A1, ATP2A2, ATP5F1A, ATP5F1C, ATP5ME, ATP5PB, ATP5PD, ATP6V1A, ATP6V1G1, ATXN10, ATXN2L, B4GALT3, BAG2, BAZ1B, BCAS2, BCCIP, BCLAF1, BLVRA, BMS1, BOP1, BRIX1, BROX, BUD31, BYSL, C1orf35, C2CD5, C3, C9, CA2, CACNA1A, CACNA1E, CACTIN, CACYBP, CAD, CALML5, CALU, CAND2, CAPN1, CAPN2, CAPZA1, CARHSP1, CASC3, CAT, CBLN1, CBR1, CBR3, CBS, CBX3, CBX5, CCDC22, CCDC47, CCT3, CCT4, CCT6A, CCT7, CCT8, CD2BP2, CDC34, CDC5L, CDCA5, CDK5, CDK9, CDKN2A, CEBPZ, CELF1, CENPV, CFL2, CHAF1B, CHAMP1, CHD1, CHD2, CHERP, CHMP2B, CHMP4B, CHORDC1, CIAO1, CISD1, CKAP2, CKAP4, CKAP5, CKB, CLIC1, CLIC4, CLINT1, CLTA, CLTC, CMAS, CMPK1, CNBP, CNDP2, CNN2, CNN3, CNP, COA3, COASY, COG2, COMMD6, COMT, COPB1, COPG1, COPG2, CORO1B, CORO1C, COTL1, COX6C, COXFA4, CPOX, CPSF1, CPSF2, CPSF3, CPSF4, CPSF6, CPSF7, CS, CSE1L, CSK, CSTB, CSTF1, CSTF3, CTBP2, CTNNBL1, CTNND1, CTPS2, CTR9, CTTN, CWF19L1, CYC1, CYFIP1, DAPK3, DARS1, DBN1, DBNL, DCD, DCK, DCTPP1, DDAH1, DDX18, DDX21, DDX39A, DDX3X, DDX41, DDX46, DDX47, DDX50, DDX51, DDX52, DDX54, DDX6, DENR, DFFA, DHX15, DHX16, DHX30, DHX38, DHX40, DHX57, DHX8, DHX9, DIAPH1, DLAT, DLD, DMAP1, DNAH8, DNAJA1, DNAJA2, DNM1L, DNPH1, DOHH, DPF2, DPRX, DPYSL2, DPYSL5, DRC2, DRG1, DSC1, DSG1, DSP, DSTN, DTYMK, DUSP9, DYNC1LI1, EBNA1BP2, ECHS1, ECM1, EDC3, EDC4, EEF1G, EEF2, EFHD1, EFHD2, EFTUD2, EHD4, EIF2B1, EIF2B3, EIF2D, EIF2S2, EIF3A, EIF3B, EIF3D, EIF3F, EIF3J, EIF3M, EIF4A3, EIF4E, EIF5B, EIF6, ELAVL1, ELK4, EMC2, EMC8, EML4, ENO1, ENO2, EPRS1, ERH, ERLIN2, ESF1, ESYT1, ETF1, ETFB, EXOC8, EXOSC10, EXOSC3, EXOSC4, EXOSC6, FABP5, FAF2, FARSB, FASN, FAU, FBLL1, FEN1, FGL2, FIP1L1, FKBP4, FKBP5, FLG2, FLII, FLNA, FLNC, FRG1, FSCN1, FTSJ3, FUBP1, FUBP3, FUS, FXR2, GABPA, GADD45GIP1, GALK1, GAPDH, GAPVD1, GAR1, GART, GATAD2A, GCLM, GCN1, GDI1, GDI2, GEMIN4, GEMIN5, GEMIN6, GET4, GFPT1, GINS3, GINS4, GLMN, GLO1, GLRX3, GLUL, GMDS, GMFB, GMPPA, GMPS, GNAI3, GNG12, GNG5, GNL1, GNL2, GNL3, GOT1, GOT2, GPD1L, GPD2, GPKOW, GPX1, GRB2, GRHPR, GRWD1, GSTK1, GSTP1, GTF3C1, GTF3C5, GTPBP1, GTPBP4, GYG1, H1-0, H1-10, H1-2, H2BC26, H3-7, H4C1, HAT1, HCFC1, HECTD3, HGH1, HINT2, HK1, HK2, HLTF, HMGB1, HNRNPA0, HNRNPD, HNRNPDL, HNRNPF, HNRNPH1, HNRNPH2, HNRNPH3, HNRNPK, HNRNPL, HNRNPM, HPF1, HPRT1, HRNR, HSD17B12, HSP90AA1, HSP90AB1, HSPA4, HSPA8, HSPBP1, HSPH1, HUWE1, IARS2, IDH1, IDH2, IDH3A, IDH3G, IGF1, IGF2, IGF2BP1, IGF2BP2, IGF2BP3, IK, ILF3, INA, IPO5, IPO7, IPO9, IRS4, ITPA, ITPR3, JUN, KARS1, KCNIP3, KCTD12, KEAP1, KHDRBS1, KIF11, KIF14, KIF2C, KIF4A, KIF5B, KIFC1, KPLCE, KPNA3, KPRP, KRI1, KRR1, KYAT3, LAP3, LGALS7, LIG3, LIMS1, LIN7C, LMNB1, LMNB2, LRRC10B, LRRC40, LRRC47, LRRC59, LRWD1, LSM12, LSM5, LTA4H, LTF, LTV1, LUC7L2, LYAR, LYPLAL1, MAK16, MAP1S, MAP2K2, MAP2K7, MAP4K4, MAP7D1, MAPK1, MAPRE1, MARS1, MAT2A, MAZ, MCM2, MCM5, MCM6, MCM7, MCMBP, MDN1, MED30, MEPCE, MFAP1, MIF, MKI67, MPC2, MPST, MRE11, MRGBP, MRI1, MRPL13, MRPL16, MRPL17, MRPL18, MRPL19, MRPL21, MRPL24, MRPL34, MRPL35, MRPL37, MRPL38, MRPL39, MRPL41, MRPL44, MRPL47, MRPL50, MRPL53, MRPL58, MRPS11, MRPS12, MRPS14, MRPS15, MRPS16, MRPS18A, MRPS18B, MRPS21, MRPS26, MRPS31, MRPS33, MRPS34, MRPS35, MRPS6, MRPS9, MRTO4, MSI1, MT-CO2, MTA2, MTPN, MTREX, MYBBP1A, MYG1, MYH10, MYH14, MYH9, MYL6, MYO1C, MYO6, NAE1, NANS, NAPG, NARS1, NAT10, NCAPD2, NCAPG, NCBP1, NCDN, NCKAP1, NCLN, NCOA3, NCOA5, NDUFA7, NDUFA8, NDUFB10, NDUFB4, NDUFS1, NDUFS3, NDUFS5, NDUFS6, NDUFV1, NEFL, NHLRC2, NIPSNAP1, NIPSNAP2, NKRF, NOB1, NOC2L, NOC3L, NOL11, NOLC1, NOM1, NOP2, NOP58, NPLOC4, NPM3, NRBP1, NSDHL, NSF, NSMCE4A, NSRP1, NSUN2, NSUN4, NT5DC1, NT5DC2, NTMT1, NTPCR, NUB1, NUDC, NUDCD1, NUDCD2, NUDT21, NUFIP2, NUMA1, NUP133, NUP153, NUP155, NUP205, NUP50, NVL, NXN, OAT, OGA, OXSR1, P4HA1, PA2G4, PAF1, PAFAH1B1, PAFAH1B2, PARP1, PBK, PCBP1, PCK2, PCNA, PDCD11, PDCD2L, PDCD4, PDCD6, PDCD6IP, PDE12, PDHA1, PDHB, PDIA6, PDLIM1, PDXP, PEA15, PELO, PELP1, PFAS, PFDN2, PFKL, PFN1, PGAM5, PGK1, PGM1, PGM2, PGP, PGRMC1, PHC2, PHF5A, PHF6, PHPT1, PICALM, PKM, PKN2, PLA2G2E, PLG, PLS3, PMM2, PMPCA, PMPCB, PMVK, PNN, PNO1, POFUT1, POLD1, POLE4, POLI, POLR1A, POLR2A, POLR2C, POLR2H, POLR2I, POLR2L, POLR3A, POLR3B, POLR3D, POP1, PPA1, PPAT, PPFIA1, PPHLN1, PPID, PPIL1, PPIL4, PPM1G, PPME1, PPP1R10, PPP1R8, PPP2R1A, PPP2R1B, PPP2R2A, PPP6C, PPP6R1, PPWD1, PRC1, PRDX1, PRDX2, PRDX3, PRDX5, PRDX6, PREP, PRIM2, PRKAR2A, PRKDC, PRMT3, PRP4K, PRPF19, PRPF3, PRPF38A, PRPF38B, PRPF4, PRPF6, PRPF8, PRPS2, PRPSAP1, PRPSAP2, PRSS3, PSAT1, PSMA1, PSMA3, PSMA5, PSMB1, PSMB2, PSMB4, PSMB5, PSMB7, PSMC1, PSMC2, PSMC4, PSMC5, PSMD11, PSMD12, PSMD14, PSMD2, PSMD3, PSMD6, PSMG1, PSPC1, PTCD3, PTDSS1, PTGES3, PTPN11, PTPN9, PTRH2, PUM3, PURA, PWP1, PWP2, PYGL, QARS1, QPRT, QRICH1, RAB10, RAB13, RAB1A, RAB21, RAB3GAP2, RAB8A, RABGGTB, RABL3, RANBP17, RANBP2, RANGAP1, RARS1, RB1CC1, RBBP4, RBBP7, RBM10, RBM12, RBM12B, RBM14, RBM22, RBM25, RBM26, RBM28, RBM3, RBM42, RBMXL1, RBX1, RCC2, RCL1, RCN1, RCN2, RECQL, RFC1, RFC2, RFC3, RFC5, RHOT2, RIC8A, RIF1, RING1, RIOX2, RLIG1, RNF113A, RNF40, RO60, ROCK1, ROMO1, RPA1, RPA2, RPA3, RPF2, RPL10A, RPL11, RPL12, RPL13, RPL14, RPL24, RPL26L1, RPL27, RPL29, RPL34, RPL35, RPL36, RPL36AL, RPL37, RPL37A, RPL4, RPL5, RPL6, RPL7, RPP30, RPRD1A, RPS11, RPS12, RPS13, RPS16, RPS18, RPS19, RPS25, RPS27, RPS27A, RPS28, RPS3, RPS4X, RPS6, RPS8, RRAS2, RRM1, RRP1, RRP12, RRP1B, RRS1, RTCA, RTCB, RTRAF, RUVBL1, RUVBL2, S100A11, S100A8, S100A9, SAFB, SAFB2, SAMM50, SARS1, SART1, SART3, SCAF11, SEC13, SEC22B, SEC23B, SEC24A, SEC24C, SEC61G, SEL1L3, SEMG1, SEMG2, SERBP1, SERPINC1, SETD1A, SF1, SF3A1, SF3A2, SF3A3, SF3B1, SF3B2, SF3B3, SF3B5, SF3B6, SFN, SFPQ, SFXN1, SHMT1, SHTN1, SLC25A1, SLC25A11, SLC25A13, SLC25A3, SLC25A5, SLC27A4, SLC7A5, SLK, SLU7, SMARCA5, SMC1B, SMC2, SMC3, SMC4, SMNDC1, SMU1, SND1, SNRNP200, SNRNP40, SNRNP70, SNRPB2, SNRPC, SNRPD1, SNRPD2, SNRPD3, SNRPE, SNTB2, SNU13, SNX24, SNX27, SNX3, SNX6, SON, SPART, SPTBN1, SREK1IP1, SRI, SRM, SRP14, SRP68, SRPK1, SRPRB, SRRM1, SRRM2, SRRT, SRSF10, SRSF11, SRSF3, SRSF4, SSB, SSBP1, SSR4, SSRP1, SSU72, STAU1, STEEP1, STIP1, STOML2, STON2, STRAP, STRBP, STT3A, STT3B, STXBP3, SUCLG1, SUGT1, SUPT16H, SUPT5H, SYMPK, TAF15, TAGLN2, TAGLN3, TALDO1, TARS1, TBC1D13, TBC1D4, TBL3, TCF25, THOC2, THOC3, THOC6, THRAP3, THUMPD1, TIMM13, TIMM8A, TIPRL, TLN1, TMA16, TMED10, TMEM201, TMEM263, TMPO, TMUB1, TNRC6B, TOMM20, TOMM22, TOMM34, TOMM70, TOP1, TOP2A, TP53RK, TRA2A, TRA2B, TRAFD1, TRAP1, TRIM25, TRIM28, TRIM33, TRIM4, TRIM65, TRIP13, TRIP6, TRMT10C, TRMT112, TRMT1L, TRUB1, TSFM, TSLIG3B, TSN, TSPYL2, TSR1, TSR2, TST, TTC4, TTLL11, TTLL12, TUBA1C, TUBAL3, TUBB, TUBB2A, TUBB2B, TUBB4A, TUBB4B, TUBB6, TUBB8, TUFM, TWF1, TXLNA, TXN, U2AF1, U2AF2, UBA1, UBA2, UBA3, UBE2M, UBE2O, UBE2S, UBE2V1, UBE2Z, UBL5, UBR4, UBTF, UCK2, UFC1, UFL1, UGDH, UMPS, UNC45A, UPF1, UPF3B, UQCRC1, UQCRQ, USO1, USP10, USP16, USP5, USP9X, UTP11, UTP18, UTS2, VAPB, VARS1, VBP1, VIM, VPS29, VPS35, VPS37B, VTA1, VTN, WARS1, WDHD1, WDR12, WDR3, WDR33, WDR36, WDR44, WDR5, WDR6, WDR77, WDR82, XAB2, XIRP2, XPO5, XRCC1, XRCC5, XRCC6, XRN2, YARS1, YLPM1, YTHDC1, YWHAE, YWHAG, YWHAQ, ZC3H15, ZC3H18, ZC3H6, ZC3H8, ZC3HAV1L, ZFR, ZNF24, ZNF326, ZNF574, ZNF598, ZNF622, ZNF638, ZNF717, ZNF768, ZRANB2, ZSCAN21, ZW10, ZYX
